Paper: PMC7806226
Source: Rummagene, which extracts columns of genes from supplementary tables. Genes are given as human symbols even where the study used another organism, and not in the table's order.

Column: abd1929_Table_S4.xlsx-A_H3K4me3-Unnamed_6
Caption: Table S4
Genes (212): ABHD12 ACOT7 AGFG2 AK1 AK5 AKAP5 ALOXE3 ANKRD18B AREG ARHGEF28 ATP11A BAIAP2 BCAR1 BCL9 BMP2 BRI3 CAMK2N1 CAPN5 CCND3 CD276 CDAN1 CDH4 CERK CFAP99 CHLSN CHST2 CKB CMTM8 COL13A1 CORIN CPNE7 CYP26A1 CYRIB CYS1 DCLK2 DEAF1 DLK2 DMPK DNAJC6 DPF3 DYNC1I1 ECE1 EDIL3 EFHD2 EFNB2 EHD1 EHD3 EPB41L1 ERBB2 EREG EVA1B EVA1C FANCA FANCC FHOD3 FJX1 FMN2 FMNL2 FRMD3 FRMD5 FRMPD4 FZD5 GAB1 GGN GJD3 GLIS1 GOLGA8B GPC1 GPHN GPSM1 GRAMD1B GTF2IRD1 GYG1 HAUS4 HECW2 HHIP HIP1 HMCN2 HPCAL1 HTR7 IFITM10 IGF2 IGF2BP1 IGF2BP3 IGFLR1 INPP4B INTS1 ITGA4 KCNG1 KCNJ2 KCNMA1 KCTD15 KIAA0232 KIF26B KLF2 LEPR LHX3 LMNB2 LRRC4 LRRFIP1 LTBP1 MACF1 MAP3K5 MAPK8 MAST3 MATN2 MCAM MECOM MEF2D MEGF9 MISP3 MLPH MORF4L1 MXD4 MYO5A NACC2 NALCN NAV1 NCOR2 NHS NOL4L NPDC1 NR2F6 NRCAM NSMF NXNL2 OBSL1 OSBPL6 PAQR4 PATJ PDE4D PDGFA PEG10 PHLDA3 PIEZO1 PITPNA PLCB4 PLEC PLEKHG5 PLPP4 PLXNA2 PLXNB2 PPP2R2C PRICKLE1 PRR15 PRR36 PSCA PTGER2 PTGER4 RAD21L1 RAI1 RELT RFTN1 RGS7 RIMS2 RNF150 RTKN2 RTN1 SALL1 SCN9A SEMA7A SERPINE2 SHH SHISA9 SIPA1L2 SIX1 SIX4 SLC16A3 SLC48A1 SLCO3A1 SMOX SORT1 SPATA2L SSX2IP ST8SIA4 SUSD5 SVIL SYT12 TACC2 TBC1D14 TEDC2 TEX15 TGFBR3L TMEFF2 TMEM120A TMEM171 TMEM242 TOR4A TRAF4 TRIB3 TRIM24 TSHZ3 TSPAN13 TSPAN9 TTLL11 TYRO3 UAP1L1 UGGT1 UNC119 UNC5B VSTM2L WNT5A ZDHHC2 ZNF154 ZNF280D ZNF443 ZNF529 ZNF560 ZNF746 ZNF800 ZNF804A ZSCAN1

Column: abd1929_Table_S4.xlsx-A_H3K4me3-Unnamed_15
Caption: Table S4
Genes (162): AASS ABCA6 ABCA9 ACER3 ACOT9 ACSL3 ADAM10 ADAMTS6 ADGRD1 AEBP1 AFAP1L2 AHCYL1 AHR AKAP13 AKR1C2 AKR1E2 ANGPTL1 ANK2 ANKRD17 ANKRD28 ANXA1 APBB1IP APOL3 ARHGAP35 BDKRB1 BICC1 CAMTA1 CAPZB CARD6 CASP10 CDH10 CDK5RAP2 CELF2 CLCN3 CLEC2B COL6A6 COPS8 CRYAB CRYBG3 CSMD2 CYP7B1 DCN DENND2B DHRS7 DMAC2L DPP8 DZIP1L EGFL6 ELN ENPEP ERC1 FAM133A FAM184A FAP FGF12 FGF7 FMO4 FNDC3A FOXP1 FSTL1 GALNT17 GAREM1 GPX3 HOXB7 HS6ST1 HSD11B1 HTR1B ICOS IER5L IFI16 IGFBP5 IL6 KAZN KCNA1 KCNH5 KCNJ3 KMO KMT2C LIMCH1 LPAR6 LRBA LRFN5 LRRC28 MAF MAP2K6 MEDAG METTL4 MFAP5 MMP20 MOB3B MTSS1 MXRA5 MYH10 MYOF NAV3 NET1 NFIB OLFM2 OPCML P2RY12 PAK3 PARP8 PCDH9 PDE10A PDE4D PDK4 PDS5B PIP4K2A PLA2G4A PLA2G5 PMM2 PODN PPM1L PRELP PROCR PTGIS RBMS1 RBPMS REEP3 RIMBP2 ROBO2 SASH1 SCARA5 SGMS2 SH3D19 SIAH3 SLC2A3 SLC38A9 SLC9A9 SMOC2 SORCS1 STARD13 STAT3 TAFA5 TBXT TCF4 TEK TENT5D TFDP2 TFPI TIPARP TLR3 TLR4 TMCC3 TMEM132C TNFRSF11B TNRC6B UMAD1 VGLL3 VIT VMP1 WWOX YTHDF3 ZBTB20 ZFAND6 ZFHX3 ZNF208 ZNF536 ZNF608 ZNF727 ZNF98 ZPBP

Column: abd1929_Table_S4.xlsx-B_H3K27ac-Unnamed_6
Caption: Table S4
Genes (69): ADSS1 AGRN ANGPT4 ARHGEF28 BAIAP2L1 CADM3 CATSPERT CCDC85C CD99L2 CDH4 CHAC1 CNR1 COL15A1 COL5A1 CPNE7 CTIF DMRTB1 EDIL3 EPHA2 FAM167A GATA3 GLI2 GSE1 GTF2IRD1 HAPLN4 HAUS7 HIVEP3 IGF2BP1 IGF2BP3 KIFC3 KRT8 LHPP MAPK12 NACC2 NEDD9 NFATC2 NKAIN2 NPAS2 NXN PCBP3 PDE5A PISD PKNOX1 PLEKHA2 POLRMT PSAT1 PSCA PSMG4 PWWP2B RGS9 SCRN1 SH3BP2 SH3BP4 SLC22A12 SLC29A3 SMOC1 STC2 STK10 TBC1D2B TFEB TGM2 TNFRSF25 TNK2 TNNI2 TTI1 VAC14 WNT5A ZNF560 ZNF804A

Column: abd1929_Table_S4.xlsx-B_H3K27ac-Unnamed_15
Caption: Table S4
Genes (42): ABCA6 ABLIM1 ACTL7B ADGRD1 C1orf21 CLINT1 CREB5 DDX20 DNM1L DYNC2H1 FAT4 FOXP1 GHITM HOXB7 IVL KCNJ18 KCTD16 KIAA0040 KLHL29 MAF MAP3K8 MARCO MTSS1 NCOR2 OR4N2 OR9Q1 PCOLCE2 PDE10A PDPN PJA2 RXFP2 SAMD12 SBF2 SLC25A12 SMOC2 SRSF6 TAF1B TENM4 TNFSF15 TNRC6B WWOX XPNPEP1

Column: abd1929_Table_S4.xlsx-C_H3K27me3-Unnamed_6
Caption: Table S4
Genes (273): ABAT ABCC4 ABLIM1 ACACB ACE ACKR2 ACKR3 ACKR5 ADAMTS15 ADCY8 ADGRD1 ADRA2A ADRA2B AIFM2 ALK ANK3 ANKRD29 ANKRD6 ARHGAP28 ARHGAP42 ARHGEF3 ARNT2 ASAH2 ASAH2B ATP8A1 AVPR1A AXIN2 BACH2 BCL2 BMPER BOC BTLA C14orf132 C7orf25 CACNA1A CAMK1G CCDC85A CCNG2 CCR1 CD164 CD200 CD46 CD80 CD83 CD93 CDH5 CDON CHN2 CHRNB3 CHST15 CILP CIMIP1 CLDN14 CLRN1 COLQ CPVL CREB5 CSMD2 CYP26B1 CYP3A7-CYP3A51P DCLK3 DENND2A DERL1 DHX15 DICER1 DOCK10 DOK5 DYNLRB2 DYSF EBF3 EDN2 EFR3B ELN ENPP3 EPHA1 ERC2 ERG EYA2 FAM117A FAM124B FAM149A FAM221A FBLN2 FGD5 FMO1 FMO4 FMOD FOXO6 GAL3ST4 GALNT10 GALNT12 GALNT16 GAS7 GASK1A GATA6 GDPD5 GLI3 GNGT2 GOLM1 GPHB5 GPRC5B GRHL2 GSC HABP2 HDAC9 HHLA2 HOMER2 HPS4 HSD17B6 ICOS IGFBP2 IGFBP5 IL17RD IL20RA IL38 INMT IQGAP2 IRF4 IRX1 ITGA9 ITPKB KAZN KCNA5 KCNAB1 KCNB1 KCNIP4 KCNJ9 KCNU1 KIDINS220 KIF16B KIT KLF3 KLHL35 LAMA3 LARGE1 LDB2 LGI2 LRMDA LSP1 MACROH2A2 MAF MAN1C1 MAP1LC3B2 MAP3K9 MBP MELTF MERTK MFAP3 MINAR1 MINDY4 MN1 MNS1 MROH8 MTIF3 MYOM3 NECTIN1 NFASC OC90 OMA1 OPCML OVGP1 PARP16 PDCD6IP PDE1C PDLIM3 PELI2 PEX5L PHLPP1 PIK3C2B PKNOX2 PLA2G2A PLA2G5 PLAAT4 PLD1 PLEKHG7 PLPP7 PLXNA4 PLXNC1 POMC PPFIBP2 PPP1R14C PRDM11 PRELP PSG5 PTPRE PTPRM RAB6B RADIL RAPGEF4 RASGRP1 RASSF2 RASSF9 RBM15 RBM20 RBM46 REEP1 REEP3 RGMA RNF19A RORA RPS6KA2 RPUSD4 RYR3 SCD5 SELENON SERPING1 SFRP2 SH3RF2 SHISAL1 SIX2 SLC16A14 SLC25A21 SLC25A33 SLC35G1 SLC38A8 SLC4A5 SLC6A17 SNAP25 SNCAIP SNX3 SNX9 SORCS2 SOX6 SPATA12 SPON1 SST ST6GAL1 STAB2 STAG3 STMN3 STON2 SULF2 SYN3 SYNDIG1 TCF20 TCF7L1 TCF7L2 TDRD10 TGFA TGM3 THBD THPO THTPA TIMCC TLR5 TMEM17 TNFSF11 TNIK TNS3 TP53I11 TRIM43 TRPV3 TSPAN9 USP1 VSTM5 VTCN1 WFDC8 WNT2 XIRP1 ZBTB40 ZCCHC2 ZDHHC11 ZFHX2 ZMYND12 ZNF24 ZNF385D ZNF423 ZNF462 ZNF521 ZNF621 ZNF704 ZNRF2 ZSCAN20

Column: abd1929_Table_S4.xlsx-C_H3K27me3-Unnamed_15
Caption: Table S4
Genes (51): AGAP1 ARHGEF28 C1orf94 CADM1 CD163L1 CDH4 CEMIP2 CLDN18 CORIN CPNE7 DMRTB1 EREG FAM169A FMN1 GLIS1 H4C5 HES7 HOPX HTR7 IGF2BP1 IGF2BP3 IQCJ-SCHIP1 IRS2 JPH1 KCNA1 LIMCH1 LRFN2 NID2 NXN OLAH PACSIN3 PCBP3 PDE5A PDE9A POLR1F PSMG4 PTPRR RGS7 RPE65 S1PR3 SCHIP1 SKAP2 SMIM43 SMOC2 SNAP25 SPINK2 ST18 TAFA5 TOP1 USP50 ZSWIM5

Column: abd1929_Table_S4.xlsx-I_Hallmark_Adipogenesis_genes-HALLMARK_ADIPOGENESIS
Caption: Table S4
Genes (200): ABCA1 ABCB8 ACAA2 ACADL ACADM ACADS ACLY ACO2 ACOX1 ADCY6 ADIG ADIPOQ ADIPOR2 AGPAT3 AIFM1 AK2 ALDH2 ALDOA ANGPT1 ANGPTL4 APLP2 APOE ARAF ARL4A ATL2 ATP1B3 ATP5PO BAZ2A BCKDHA BCL2L13 BCL6 C3 CAT CAVIN1 CAVIN2 CCNG2 CD151 CD302 CD36 CDKN2C CHCHD10 CHUK CIDEA CMBL CMPK1 COL15A1 COL4A1 COQ3 COQ5 COQ9 COX6A1 COX7B COX8A CPT2 CRAT CS CYC1 CYP4B1 DBT DDT DECR1 DGAT1 DHCR7 DHRS7 DHRS7B DLAT DLD DNAJB9 DNAJC15 DRAM2 ECH1 ECHS1 ELMOD3 ELOVL6 ENPP2 EPHX2 ESRRA ESYT1 ETFB FABP4 FAH FZD4 G3BP2 GADD45A GBE1 GHITM GPAM GPAT4 GPD2 GPHN GPX3 GPX4 GRPEL1 HADH HIBCH HSPB8 IDH1 IDH3A IDH3G IFNGR1 IMMT ITGA7 ITIH5 ITSN1 JAGN1 LAMA4 LEP LIFR LIPE LPCAT3 LPL LTC4S MAP4K3 MCCC1 MDH2 ME1 MGLL MGST3 MIGA2 MRAP MRPL15 MTARC2 MTCH2 MYLK NABP1 NDUFA5 NDUFAB1 NDUFB7 NDUFS3 NKIRAS1 NMT1 OMD ORM1 PDCD4 PEMT PEX14 PFKFB3 PFKL PGM1 PHLDB1 PHYH PIM3 PLIN2 POR PPARG PPM1B PPP1R15B PRDX3 PREB PTCD3 PTGER3 QDPR RAB34 REEP5 REEP6 RETN RETSAT RIOK3 RMDN3 RNF11 RREB1 RTN3 SAMM50 SCARB1 SCP2 SDHB SDHC SLC19A1 SLC1A5 SLC25A1 SLC25A10 SLC27A1 SLC5A6 SLC66A3 SNCG SOD1 SORBS1 SOWAHC SPARCL1 SQOR SSPN STAT5A STOM SUCLG1 SULT1A1 TALDO1 TANK TKT TOB1 TST UBC UBQLN1 UCK1 UCP2 UQCR10 UQCR11 UQCRC1 UQCRQ VEGFB YWHAG

Column: abd1929_Table_S4.xlsx-J_Adipocyte_associated_genes-Adipocyte-specific_genes
Caption: Table S4
Genes (16): ADIPOQ ALOX15 CIDEA CIDEC CSN1S1 FABP4 ITLN1 LEP LGALS12 LIPE LVRN PLIN1 PLIN4 SLC19A3 TNMD TRARG1

Column: abd1929_Table_S4.xlsx-K_Muscle_Pericyte_genes-HALLMARK_Myogenesis
Caption: Table S4
Genes (200): ABLIM1 ACHE ACSL1 ACTA1 ACTC1 ACTN2 ACTN3 ADAM12 ADCY9 AEBP1 AGL AGRN AK1 AKT2 ANKRD2 APLNR APOD APP ATP2A1 ATP6AP1 BAG1 BDKRB2 BHLHE40 BIN1 CACNA1H CACNG1 CAMK2B CASQ1 CASQ2 CAV3 CD36 CDH13 CDKN1A CFD CHRNA1 CHRNB1 CHRNG CKB CKM CKMT2 CLU CNN3 COL15A1 COL1A1 COL3A1 COL4A2 COL6A2 COL6A3 COX6A2 COX7A1 CRAT CRYAB CSRP3 CTF1 DAPK2 DENND2B DES DMD DMPK DTNA EFS EIF4A2 ENO3 EPHB3 ERBB3 FABP3 FDPS FGF2 FHL1 FKBP1B FLII FOXO4 FST FXYD1 GAA GABARAPL2 GADD45B GJA5 GNAO1 GPX3 GSN HBEGF HDAC5 HRC HSPB2 HSPB8 IFRD1 IGF1 IGFBP3 IGFBP7 ITGA7 ITGB1 ITGB4 ITGB5 KCNH1 KCNH2 KIFC3 KLF5 LAMA2 LARGE1 LDB3 LPIN1 LSP1 MAPK12 MAPRE3 MB MEF2A MEF2C MEF2D MRAS MYBPC3 MYBPH MYF6 MYH1 MYH11 MYH2 MYH3 MYH4 MYH7 MYH8 MYH9 MYL1 MYL11 MYL2 MYL3 MYL4 MYL6B MYL7 MYLK MYO1C MYOG MYOM1 MYOM2 MYOZ1 NAV2 NCAM1 NOS1 NOTCH1 NQO1 OCEL1 PC PDE4DIP PDLIM7 PFKM PGAM2 PICK1 PKIA PLXNB2 PPFIA4 PPP1R3C PRNP PSEN2 PTGIS PTP4A3 PVALB PYGM RB1 REEP1 RIT1 RYR1 SCD SCHIP1 SGCA SGCD SGCG SH2B1 SH3BGR SIRT2 SLC6A8 SLN SMTN SOD3 SORBS1 SORBS3 SPARC SPDEF SPEG SPHK1 SPTAN1 SSPN STC2 SVIL SYNGR2 TAGLN TCAP TEAD4 TGFB1 TNNC1 TNNC2 TNNI1 TNNI2 TNNT1 TNNT2 TNNT3 TPD52L1 TPM2 TPM3 TSC2 VIPR1 WWTR1

Column: abd1929_Table_S4.xlsx-K_Muscle_Pericyte_genes-Pericyte-associated_genes
Caption: Table S4
Genes (39): ACTA2 AKR1B1 AKT1 ALB ANGPT1 ANGPT2 CASP3 CCN2 CD248 CD34 COL1A2 EDN1 EPHA2 F8 FGF2 FLT1 FN1 FOXC2 GPR4 HBA1 HBA2 MCAM MMP1 MMP13 MMP2 MMP9 NOTCH1 OSR1 PDGFB PPARG RGS5 SMAD2 SMAD3 SMAD7 TIMP1 TIMP2 TNF VEGFA VWF
